Paper: PMC3038432
Source: Rummagene, which extracts columns of genes from supplementary tables. Genes are given as human symbols even where the study used another organism, and not in the table's order.

Column: v1.xml-Table_5-Unnamed_0
Genes (5): IL15, IL2, IL3, IL4, IL7
